Source: Rummagene, which extracts columns of genes from supplementary tables. Genes are given as human symbols even where the study used another organism, and not in the table's order.

Genes (5): ARAP1 HMG20A JAZF1 KCNJ11 RBMS1
Column: v1.xml-Table_1-Gene

Paper: PMC5146756
